Gene lists read by software from the paper's tables and supplementary files (Rummagene). Names were converted to human gene symbols, whatever the organism studied; row order is not kept.

Genes (53): ADAT2 RSPO3 RP1L1 PDE10A ARRDC2 HTR2A TMEM163 GLYATL1 CCDC85A CACNA1E RUNX1T1 LVRN ABCA6 CCDC149 SCNN1B ZNF679 DYSF WLS OLFM4 ACADSB TLL1 SELENOK PLCXD3 PROSER2 CKAP5 FILIP1 SULF1 LDB2 PLCD1 MGAT4A UCN3 GSTA5 GPRC5B CDH11 CLEC20A LIFR LRRC3B ZNF532 SEL1L2 HRH1 FGFR1 BNC2 CFAP210 KL SNTG2 SNTB2 TUSC3 ASB4 FBXL7 TSHZ3 RHOJ SIPA1L2 GYS2
Column: mmc5.docx-0-Ensembl_ID; mmc5.docx-0-Locus_tag
Caption: Supplementary Table S2

Paper: PMC6076378
